Gene lists read by software from the paper's tables and supplementary files (Rummagene). Names were converted to human gene symbols, whatever the organism studied; row order is not kept.

Genes (7): ACTB CXCR4 EEF1A1 CYB5R3 PIM1 PKMYT1 CCND1
Column: NIHMS845775-supplement-supp_table4.xlsx-JeKo-1-Unnamed_3
Caption: were significantly increased by idelalisib and duvelisib treatment (Fig. 4d, Extended Data Fig. 8a–d, **Supplementary Table 4**)

Paper: PMC5382874
